Paper: PMC8858550
Source: Rummagene, which extracts columns of genes from supplementary tables. Genes are given as human symbols even where the study used another organism, and not in the table's order.

Column: 13023_2022_Article_2213.nxml--Gene
Caption: malformations. Clinical features and genetic results of the diagnosed patients are shown in Table **2**  Clinical findings and summary of pathogenic variants identified by WES or WGSDYNC1H1VPS13BIQSEC2SMC1AOCRLUBE3APYCR1THOC2CLCN4CHD9DHDDSPHIPSETD1BTUBB5ACSL4GRIA3ANKRD11ADNPNIPBLNSD1CSPP1EMC1DDX3XMID1PPP2R5DWACKCNT2CNOT3TRAPPC9
Genes (29): ACSL4, WAC, ANKRD11, CHD9, VPS13B, SMC1A, EMC1, SETD1B, TRAPPC9, NSD1, UBE3A, TUBB, DHDDS, DYNC1H1, PYCR1, CNOT3, ADNP, CLCN4, THOC2, CSPP1, PHIP, IQSEC2, MID1, NIPBL, KCNT2, DDX3X, OCRL, GRIA3, PPP2R5D
